Paper: PMC6089556
Gene lists read by software from the paper's tables and supplementary files (Rummagene). Names were converted to human gene symbols, whatever the organism studied; row order is not kept.

Column: oncotarget-09-30997.nxml--gene
Caption: of key transcription factors(Oct4, c-Myc, Sox2 and Nanog) and growth factor(IL-6, RANKL, HGF and IGF-**1**)  Primer sequences for qPCRGAPDHc-MycNanogSox2Oct4IL-6RANKLHGFVEGF
Genes (6): GAPDH, HGF, IL6, MYC, TNFSF11, VEGFA
